Source: Rummagene, which extracts columns of genes from supplementary tables. Genes are given as human symbols even where the study used another organism, and not in the table's order.

Genes (6): CDH5, GAPDH, HNRNPD, MMP2, MMP9, ZHX2
Column: 41419_2021_3432_MOESM9_ESM.docx-0-Gene_name
Caption: GAPDH and U6 were used as endogenous control. Primers used are shown in Table **S1**  Supplementary Table 1

Paper: PMC7862279
